Source: Rummagene, which extracts columns of genes from supplementary tables. Genes are given as human symbols even where the study used another organism, and not in the table's order.

Genes (10): GAPDH, CD163, GFAP, IL4, AIF1, IL6, TH, IL10, CD40, TLR4
Column: biology-10-01155.nxml--cDNA_Target
Caption: displayed in fold difference. Primer sequences used for the target amplifications are reported in **Table 1**  List of primers sequences usedfor PCR amplificationTHGFAPIBA1TLR4TNF-αIL-6iNOSIL-10IL-4CD40TGF-βCD163GAPDH

Paper: PMC8614932
